Paper: PMC9955550
Source: Rummagene, which extracts columns of genes from supplementary tables. Genes are given as human symbols even where the study used another organism, and not in the table's order.

Column: cimb-45-00081.nxml--Type_of_Mechanism
Caption: clinical therapeutics for HER2-CAR-T cells will also be developed in the near future [152] (**Table 2**)  Immunotherapies for OCPeptide vaccinesP53WT1NYESO-1GPC3DCCheckpoint inhibitorCTLA-4PD-1PD-L1CAR-TMesothelinMUC16FRαHER2
Genes (8): ERBB2, MUC16, WT1, CTLA4, TP53, DCX, CD274, GPC3
